Paper: PMC11269579 (part 2 of 2)
Source: Rummagene, which extracts columns of genes from supplementary tables. Genes are given as human symbols even where the study used another organism, and not in the table's order.

Column: 41598_2024_67843_MOESM1_ESM.pdf-59-REPS2
Genes (65): ABRAXAS2, ACE, ACTN2, ADGRL3, ADSS1, AKR1B10, BMPR1B, BOLA1, BPIFB1, BRDT, CCL4L1, CD46, CFHR1, CNTNAP5, COL25A1, CPB2, DDIT3, DDT, DDX19A, DEFA5, DNAJC27, DOK2, DTYMK, FCMR, FGFBP1, GUK1, HNRNPA2B1, IFNG, IL17RE, INHBA, IRAG2, IRF3, KAT2A, KDSR, KLK3, LAMP1, LAT, LRATD1, LRCH4, MEOX2, NEGR1, PARP16, PDCD1, PDCD5, PIANP, PNLIP, POTEM, PRKAR1A, PRTN3, RGS10, RPN1, SCARF1, SEMA6D, SERPINA4, SLC30A3, SMARCC1, SMURF2, SOCS3, ST6GALNAC3, TFB2M, TP53, UBE2T, UROD, VNN2, ZNF75D

Column: 41598_2024_67843_MOESM1_ESM.pdf-60-ADAM28
Genes (63): ADAT1, AKIRIN2, ARPC5, BCAP29, CBLC, CCDC9, CD83, CDH20, CFI, CILP, CNGB1, COL6A2, CPNE1, CRTAM, DKK2, DRC10, DSG4, DSTN, EID3, FCGR2B, FLT1, FSTL5, GDI1, GGA1, GIPC2, GPR26, IFNA16, IGFBP3, IL18R1, IL4R, IL6, ITGA6, LILRA5, LILRB2, LINGO1, LRRC3, NR1H4, NT5DC3, NUDT7, PABPC4, PDE5A, PDLIM5, PF4V1, PLCD3, PLEKHB1, PPIL1, PSG1, PSMD7, PTHLH, PURB, RBBP9, RBP2, SAYSD1, SERPINA1, SSMEM1, SYN3, TBP, THRB, TIPIN, TM2D1, TRIM27, TRMT6, WFDC3

Column: 41598_2024_67843_MOESM1_ESM.pdf-61-TNFAIP1
Genes (69): AGXT, AP4M1, APLN, C1D, CCL13, CCL8, CMBL, CNDP1, COL1A1, COL9A1, CPE, CPN1, DBNDD1, DEF6, DNM1L, DRGX, DTNA, EPHA7, EPS8L3, FGFRL1, FZD10, GAB1, HEPHL1, HGFAC, HSPA1A, IFNG, IL3RA, ITM2A, KIN, KLK8, KLRC1, LGALS3BP, LGI3, LRIG3, LRP12, LRRK2, LSM4, LYVE1, MAP6D1, METTL21C, MPL, MSLN, MSRB2, MYL9, MZB1, NDRG4, PCDHGC3, PHB2, PLA2G2D, PSIP1, PSMC5, PTPRR, RAN, RBP4, RFC4, RNPEP, RS1, SBDS, SECTM1, SHC4, SHD, SNX11, STAMBP, STMN4, STX6, TFR2, TMED2, USP15, YARS2

Column: 41598_2024_67843_MOESM1_ESM.pdf-62-ADAM17
Genes (69): ANXA9, APPL1, ART3, ASAH1, ASAH2, ATP13A1, ATP23, BCL2L11, BGN, BIRC2, BPTF, CCL15, CCL3, CD58, CMPK1, CRPPA, CS, CSPG4, DKK1, DNAJC4, DUSP28, EIF2S2, EIF4E, ENSA, FAIM, FAXDC2, FCGR3A, FLI1, GPNMB, HDGFL1, HPGDS, HS3ST3B1, IGF2, KHDC1L, KIR2DS4, KIRREL1, KLRC4, KPNA6, LYPLAL1, MADCAM1, MAPKAPK5, MFAP2, MILR1, MUL1, NMB, ODC1, PLD3, PNOC, PRKAR1B, RAB7B, RALYL, RARRES2, RBM22, RNASE2, RNF215, RTCA, SAR1A, SHISAL2A, SPARC, SULT1C4, SYNE2, TNIP1, TP53I3, TRDMT1, UGT1A8, USP1, VAV3, VBP1, ZNF843

Column: 41598_2024_67843_MOESM1_ESM.pdf-63-GCLM
Genes (72): ACO1, ACP1, AGO1, ALDH5A1, ANXA3, AOC3, ARF1, ARF4, CA5B, CASP5, CBX7, CEBPA, CEBPB, CELA1, CHIT1, CNDP1, CNRIP1, CTSB, CTSF, CYTH1, EPHB3, EXTL2, F11R, GALNT16, GDF11, GDI1, GIMD1, HAGH, HGS, HSPA1A, IFNA1, IFNGR2, IL18RAP, IL27RA, IMMP2L, JAG2, KCNIP4, KHSRP, KLK6, LY6D, MAP3K11, MDM2, MRI1, MYC, NECTIN4, NOG, NPIPB3, NUDT12, PCDH17, PCK2, PLBD2, PSMD6, RBM19, RILP, S100A9, SAA2, SAR1B, SCLY, SHBG, SIRT1, SNX3, SPINK2, SPINK7, TBPL1, TMEM25, TNC, TRABD2A, TSSC4, UCHL1, VOPP1, WDR18, XYLT2

Column: 41598_2024_67843_MOESM1_ESM.pdf-64-MYL4
Genes (64): AADAT, AMN, ARHGDIB, ATG4A, BMPER, BPIFA1, C20orf202, CASP10, CD40LG, CD79A, CD84, CHAD, COLEC11, COLGALT1, COMP, CRADD, CRIPT, CRLF3, CSTL1, DEFB128, DNAJB13, ECE1, EGF, EGFL6, EXOC7, GFPT1, GSK3A, GSR, GTF2E1, H2AC11, IL6ST, INSR, ITGB1BP2, LILRB1, LMNB2, MARCO, NHP2, NR3C1, NTRK3, OSBP, PALM, PAX4, PELI2, PLG, PMM2, PNMA2, PRMT3, PTGDS, PTP4A3, RAB13, RANBP3, SAR1A, SDCBP, SEZ6L2, SLMAP, SRPK2, TBXAS1, TGM3, TNFRSF11A, TNFRSF12A, TRIM9, TSNARE1, UBE2N, USP28

Column: 41598_2024_67843_MOESM1_ESM.pdf-65-FAM241B
Genes (69): ADAM10, ADAM23, ADPGK, AMBP, ANKRD1, ARHGDIA, ASGR1, CCDC69, CCDC80, CD1D, CD200R1, CFHR2, CLIC5, CSDE1, CSK, DCPS, DDX23, DHFR, ETNK2, FST, FXR1, GAA, GABARAP, GEMIN7, GOLM2, GXYLT1, H1-10, HACL1, HMGB1, HNRNPF, IER2, IFNL1, IST1, ITGB7, JAM3, JPT2, LDHA, MAPK14, MARVELD2, MASP1, MRC1, MTRF1L, NCAM1, NLGN2, NMS, NSUN6, OCRL, OVCA2, PKM, PLSCR3, PPIL2, PRXL2A, PSME2, RAC1, RGS7, SAXO6, SEPTIN11, SPEF1, SST, STIM1, SUMF1, SUN3, TNFSF11, UBA5, UBE2Q2, VSIG10, YAP1, YWHAH, ZNF329

Column: 41598_2024_67843_MOESM1_ESM.pdf-66-CFHR3
Genes (69): A1CF, A4GALT, ACOT8, AKT1, ANXA10, ANXA8, ARL14, ASF1A, BTLA, C1orf115, CD68, CEP20, CLMP, CRYGS, CYB5R2, DCK, DIRAS3, DKKL1, DNAAF19, EIF1AX, ELK4, ETV2, FKBP6, FOXRED1, GALNT14, GH2, GLP1R, GMFB, GRB2, GTF2F2, HLA-C, HSD17B11, ISOC1, KIR2DS2, LRIG1, LRRC37A2, MME, MXRA8, NTM, NUCB1, NUCLEOLIN, OGT, PCDHGA12, PGM5, PLA2G1B, POTEG, PPM1D, PTGES2, PVRIG, RAET1L, REG3G, RGS21, ROBO4, SDHAF4, SF3B6, SH2D1B, SIGIRR, SLC16A3, SNAI2, SPAST, SPINK13, SRRT, ST6GALNAC6, TGIF2LX, USP14, VSTM1, ZBP1, ZNF593, ZNF69

Column: 41598_2024_67843_MOESM1_ESM.pdf-67-NADK2
Genes (67): ACTN4, ADH1B, ANXA1, APOD, B3GALT5, BAG1, BRF1, C18orf54, C20orf173, CFAP298, CFL1, CLIC4, CRHBP, CSNK2A1, CTBP1, CXCL12, DNAJC17, DPEP1, DPP7, EMG1, ESAM, FAM221A, GBP6, GRK2, HAVCR2, HEPACAM2, HLA-G, HYPK, IBSP, IL12RB2, IL17D, INSRR, KBTBD11, KRT7, LCK, LCP1, LEFTY2, LGR5, LGSN, LINGO3, LTBP4, MAP4K1, MRPL14, MRPL50, NOTCH2, NSF, NVL, OIT3, PAFAH1B3, PIK3C3, PLA2G12A, POLR2E, PPIF, PPP2R5A, PTGR3, PTK2, RBBP5, RBBP6, RIPPLY3, SLAMF6, SNCG, SORCS2, TAFA5, TGFB3, TNFAIP6, TNFSF14, VMA22

Column: 41598_2024_67843_MOESM1_ESM.pdf-68-MICOS10
Genes (68): ACAD8, ADAMTS3, AOC1, BCHE, BGN, BRMS1L, BTG4, CACNB4, CCL22, CLEC4A, CLIC2, COL15A1, COPS7B, CRABP2, CSF2RA, DARS2, DNAI1, EEF1B2, EHF, FABP4, FERMT3, GABARAP, GNRH2, GREM2, HAAO, HBEGF, HINT1, HMG20B, HNRNPC, IRF2, ITIH1, MMP1, MNX1, MYL11, NECTIN1, NUTF2, OTULIN, PDGFRB, PDILT, PHB2, PIANP, PLA2G4A, PPARG, PRKAR2B, PXDNL, RBL1, RNF8, RPIA, RPS3A, RPSA, SAMD12, SEMA3E, SERAC1, SIGLEC12, SNX12, SPN, THBS3, TIMM10B, TIMP2, TMEM70, TPD52L2, TRAF4, TSSK1B, TTC17, TXNDC11, TXNL4A, UROS, ZNF560

Column: 41598_2024_67843_MOESM1_ESM.pdf-69-SLC26A11
Genes (67): ABHD14A, AIDA, BPIFA2, C1orf116, CCDC59, CD22, CD274, CDCP1, CFC1, CHKB, CLEC1B, COMMD1, CYSRT1, EEF1A1, EEF1D, EREG, FAS, FER, FHL1, FOXP1, GALNT4, GIMAP6, HMG20A, HMGB2, HS2ST1, IL17B, IL1RAP, IL5, KAT5, KCNA10, KCTD1, KMT2C, LAD1, LAP3, LOC102724197, LRFN3, MFNG, MITF, MLANA, MOB4, NABP1, NLGN2, NLRP10, NR0B2, NTRK2, NUDT5, NXF1, PDE7A, PIN4, PPP1R9B, PPP4R3A, PROC, PUF60, SEMA3G, TAF15, TBC1D5, TMCC3, TMPRSS11D, TNFRSF13B, TNFRSF1B, TPH1, TRAF1, TRAPPC2, TREML1, TRIML1, USP8, XPNPEP3

Column: 41598_2024_67843_MOESM1_ESM.pdf-70-PSG7
Genes (65): AGO3, AIF1, ARL6IP5, BPGM, C14orf93, C1QTNF9, C2, CD247, CHRDL1, CRIM1, CSTF1, CXCL12, CXCL14, CYGB, DEFA1, DEFB4A, DUS2, FAM24B, FLRT3, GALK1, GCSH, GRAP, HADH, HAVCR2, HMGA2, HSP90B1, HTATIP2, HTRA2, IGDCC3, IL12B, KCNE3, KCNIP3, KEAP1, KIR2DL2, KLK5, LEMD1, LHCGR, LRIT2, LTB4R, MAP3K10, PIP4K2B, PITPNB, PLAAT3, PPTC7, PRKCB, PXDN, RAB11A, RAB27A, RAB31, RNASE10, RNPC3, ROBO1, RPS6KA6, SERF2, SFXN5, SGTA, SLITRK4, SMIM24, SNRPA, SPAST, SPOCK2, TSEN34, ZFAND3, ZHX2, ZHX3

Column: 41598_2024_67843_MOESM1_ESM.pdf-71-KLK3
Genes (66): ADAMTS13, ANGPTL4, ANKS3, ARL8A, ASH1L, CABP5, CASP10, CDC37, CDNF, CKMT2, CLGN, CSGALNACT2, DSCAML1, ELL3, ETV7, EXOSC8, F3, FAHD2A, FGF8, FOXG1, FOXM1, GABBR2, GFAP, HNRNPA1, HSPA1A, HSPB1, IFNLR1, INSL5, ITGAL, KLRB1, LPL, LRFN5, LRRC4B, LRRTM1, MMACHC, MMP8, MPP2, MSR1, MTMR1, NAA50, NCF2, NCKIPSD, PGRMC2, PLEKHF2, POGLUT3, PPP1R27, PRX, PTK2B, RAB21, RABL6, RGS18, SELE, SETMAR, SH2B3, SH3GLB1, SHISA2, STK16, SYCE1L, TAPBP, TCEAL1, TDP1, TMEM106A, TNF, TNFAIP3, TRIM62, WRNIP1

Column: 41598_2024_67843_MOESM1_ESM.pdf-72-RPE
Genes (69): ACVR2A, AKAP7, AMIGO1, ASB13, BLVRB, CD177, CD1B, CDK2, CEBPG, CEP43, CHAC1, CHAC2, CHMP4A, CIB1, CMTM4, COASY, COL10A1, CSNK2A2, CSTB, DCAF11, DCP1A, DCT, DENR, DLX2, DPPA4, FAM86B1, FBXL5, FN3K, HBG2, HERC1, ID2, IDH3G, KMT2D, LMO3, LRP12, MEP1A, MNDA, MRAS, MVD, NKIRAS2, OPTC, PADI2, PANK3, PDE5A, PFDN2, PLAC8L1, POLR2K, PPCS, PPIL3, PPM1B, PSMD4, PTGR2, RAB2B, RAB38, RAB5C, SAMM50, SCAMP5, SLC6A14, SPSB1, SWAP70, SYT6, THAP2, THG1L, TNFSF15, TRIP10, TST, UBXN2B, UNC45A, ZNRF3

Column: 41598_2024_67843_MOESM1_ESM.pdf-73-WTAP
Genes (67): ADAM22, ADAM9, ALPP, ATP5PF, B3GAT3, BCAR3, BEX4, BICD1, C17orf78, C6, CA7, CD86, CD8A, CHST11, CNTNAP2, COX5B, CTPS1, CTSS, DKKL1, DLG4, DMRTB1, DMTN, EFEMP1, EHD3, ENTPD3, EVA1B, FGG, GHRL, GSTA3, GSTT2, HSP90AA1, ICAM5, IFNL3, ITIH5, KCTD3, KEAP1, KLK11, LPIN1, LRFN2, LRP5, LYZ, MEIS2, MGAT4C, NCR3, NEGR1, NR2C2AP, PA2G4, PAK6, PAM, PILRA, PLEK, PRKACA, PRSS22, PSMA1, PTK6, PYCARD, REG1B, ROR1, SEMA3E, STK17B, SYT12, TAFA4, TCN2, THBS2, TNFRSF1A, TNFSF18, WNK1

Column: 41598_2024_67843_MOESM1_ESM.pdf-74-PARP1
Genes (64): ACAN, ARPP21, ATP1B3, AZIN1, BTN2A2, C5orf46, C6orf89, CD200R1, CD81, CD9, CEP112, CHEK2, CHL1, CLCA2, CLPSL1, CPLX1, CSNK1G1, CXCL9, DAP, DOK2, EFNA4, FARS2, GAGE2D, GALNT13, GDF10, GDI2, GLO1, GTPBP10, GZMB, IL16, IL17RD, IL32, LCMT1, LMOD1, LRRN1, MAN2B2, MMP10, MUC1, MVD, NDEL1, NPTX1, NT5E, OSBPL11, PAICS, PCDHGB1, PGM1, PHPT1, PIEZO1, PLXNB2, RMDN3, RPS6KB1, SELENOH, SIT1, SLAMF8, SPINT3, SULF2, TAC1, TGIF2, TMED9, TOR1AIP1, TPI1, TPSG1, UBD, XRCC6

Column: 41598_2024_67843_MOESM1_ESM.pdf-75-SPP1
Genes (64): A4GNT, ACAP2, APOM, AQP4, ASCC2, BAIAP2, BDP1, BRD2, BTK, BTN3A3, CBFB, CBLN1, CD81, CETN3, CHIT1, CRCP, CSF2RB, CYB5A, DLGAP4, DNAAF8, DPEP1, DPH7, EFNA3, EHMT2, EMC4, ENO2, FDX2, FRZB, HERC4, KDM8, KIAA0319L, LDLRAD3, LRFN4, LSM1, LSM12, MAK16, MANSC4, MBNL1, MCEMP1, NKIRAS1, NR4A1, OCIAD1, PEF1, PEX14, PRRT2, PSG3, PSMG4, PSPC1, RAG1, RBM24, RBPMS2, RNF149, RPA2, RYK, SIRPG, STAT1, SUDS3, TENM2, THPO, TMEM132A, TREML1, UBE2V1, VDR, WDR48

Column: 41598_2024_67843_MOESM1_ESM.pdf-76-THYN1
Genes (70): ACHE, AGO2, ANKRD40, ARHGAP45, ATF1, ATOX1, ATXN3, BACC1, BRD2, CAB39, CASS4, CASTOR1, CCNE1, CD300LG, CEP41, CNEP1R1, CNTFR, DAZAP1, DCTD, DDOST, DNMT3L, DOHH, EBP, ECI1, EDN3, EIF1AY, ENOX1, ENOX2, ERGIC1, FNDC4, FRS2, G3BP1, GALNT9, GID8, HBQ1, IL22, INO80E, IRAK4, KMT5C, MAPRE1, MED28, NFATC1, NT5C3B, PAK4, PCTP, PELO, PEX26, PSMA3, PTP4A1, RALB, REPIN1, RNF141, RTF2, SHANK1, SLC41A2, SNRPD3, SNRPG, SPECC1, SQSTM1, SRC, ST6GAL2, TCEA1, TGM2, TRMT112, TWF2, TYW3, TYW5, UBE2G1, XBP1, ZFAND1

Column: 41598_2024_67843_MOESM1_ESM.pdf-77-RILPL2
Genes (63): AGGF1, AGR2, AK1, AP2B1, ARHGAP6, ATP6V1F, BAD, BTN3A1, C1QBP, CAMK1D, CBX5, CCL26, CCPG1, CD244, CD72, CD86, CDH1, CDH12, CEACAM7, CLPS, CRP, CTSH, DLK1, FAS, FCAR, FGFBP1, GCNT1, GLTPD2, GOT1, HAMP, HDGF, HMGN1, HNRNPAB, LACRT, LGALS7, LYPD1, MMP2, NACA, NNAT, NTRK1, PDGFB, PLXNB2, POMC, PRKCI, PRPF18, PTPN11, RCN1, REG3A, SAG, SERPINA12, SMOC1, SPINK8, ST6GALNAC1, SULT4A1, TKT, TMEM106B, TNMD, TOM1, TSSK2, TXNDC15, VAMP8, VAV1, VEPH1

Column: 41598_2024_67843_MOESM1_ESM.pdf-78-COX7A2L
Genes (68): AACS, ACTN1, ADPRS, AHSG, AMMECR1L, B4GALT2, BCCIP, BEX2, BLOC1S2, BTC, CA1, CALR, CD209, CDH11, CLEC12A, CLIC1, COL28A1, COMMD6, CRISP3, CYREN, DBNL, DOK1, EIF4E2, ERMN, EWSR1, EXOSC5, FAF2, FAM171A2, FAM171B, FAM3D, FBXO48, FNTA, GOSR1, GTSF1, HGF, IFNB1, INHA, JUP, KIAA1549L, KIF3B, KLK2, LCTL, LRRC4B, MAPK9, MAPKAPK3, MKNK1, MTHFD2L, MTSS2, NDRG3, NDUFA2, NEK7, NHERF1, NMT1, PEA15, PGF, PPM1M, PUDP, S100P, SIRT6, SNN, SULT1A3, TADA3, TARS1, TRIM28, TTC17, ULBP2, VTA1, ZPBP2

Column: 41598_2024_67843_MOESM1_ESM.pdf-79-MUCL1
Genes (67): A2ML1, AARS1, ATP5MF, CAND1, CAT, CBX3, CCDC50, CDC25A, CLEC9A, COX6A2, CRIM1, CXCL13, CYBC1, DMKN, EGLN2, EIF3B, EMC1, EPN1, FAM110A, FLT1, FZD4, GSTO1, HEBP1, HHIP, HPD, ILF3, IZUMO4, KCTD6, KLK14, LDLRAP1, LIN7A, MAP2K5, MAPK9, MRPL52, MYL12A, NDUFB11, NEURL4, NR1H2, PADI4, PARP11, PCDH1, PFN2, PRIM1, RELB, RNF146, RPL12, SCMH1, SEMA5A, SEMG1, SIX6, SMNDC1, SNTA1, SNX17, SPART, STAMBPL1, STAT3, TCL1A, TCTN2, TICAM2, TNFSF4, TSTD1, UBE2Q1, WFIKKN2, WNT3A, YBX1, YWHAH, ZNF275

Column: 41598_2024_67843_MOESM1_ESM.pdf-80-IGFBP6
Genes (68): ADGRB2, ADIPOQ, AKR1B1, ANXA13, ARL5A, ATP5IF1, BPNT1, C1QTNF3, CAMK2D, CAMLG, CCDC97, CD2, CEACAM4, CLEC4C, CLEC4G, COPS2, CSTPP1, DEFB136, DLX4, DNAJC10, EBAG9, EHD4, EPHB2, FCHSD1, G6PD, GAGE12F, GFAP, GGA3, GIMAP4, HEY1, HSPA13, IL22RA2, KLK8, KRAS, LRRC59, MAGEA8, MIEF1, MMP13, MPI, MRPL10, NARS1, NME7, PARK7, PLIN3, POLR2J, PPP1R14A, PUS1, RAB3IL1, S100A4, SERPINB13, SERPING1, SF1, SH3GL2, SHARPIN, SLAMF7, SLAMF9, SLITRK2, SMR3A, SNRPF, SPON1, ST3GAL2, ST6GALNAC3, SUMO3, TATDN1, TCN2, TOR1AIP2, UBE2L6, VAT1

Column: 41598_2024_67843_MOESM1_ESM.pdf-81-PAGR1
Genes (70): ABCD4, ACP6, ACVR2B, AKT2, ALOX5, ARHGAP22, BEX5, BLOC1S5, BMP7, BOLA2, BTN1A1, CATIP, CCDC107, CCN1, CCNB1IP1, CCT7, COPS8, CPE, CSF1R, CXCL13, EIF4B, EIF5A, ELAPOR1, F2, FCRL4, FGF16, FKBP1A, GCH1, GSTM1, HDGF, HNRNPD, IDI1, IL13, IL15, IMPDH1, KPNA4, LDLR, LEFTY2, LIPG, LRRC52, M1AP, MEMO1, NDUFS4, NUDCD2, OCIAD1, PDGFRL, PLA2G2E, PPIB, PPIE, PSG6, PSMC3IP, RERG, RGN, RNF43, ROCK2, SAT1, SH3GL2, SIGLEC8, SLBP, SYT2, TAFA1, TIMM10, TOLLIP, UBA6, UBE2Z, VPS9D1, VSIG2, VWA1, YWHAB, ZNF696

Column: 41598_2024_67843_MOESM1_ESM.pdf-82-ARG1
Genes (63): ACY3, ADAMTSL1, ANKRD45, APBB1IP, APOA2, ARHGEF10, ARMC5, ATXN10, CD72, CDSN, CEMIP2, CFLAR, CLEC4G, CLIC4, CNOT9, COLEC10, CPA4, CPVL, CRH, CYRIB, EFNA2, ENTPD6, EYS, FAM151A, FAM20C, FCRL3, GFPT2, GMPPA, HECW2, HES6, HNRNPDL, ITGB1, MCF2L, MICB, MX1, MZF1, NAT1, NHLRC3, NPLOC4, OTUD5, PGK1, PRG2, PSMC3, PXYLP1, RGS3, RNF128, SERPINE2, SH3GL3, SHKBP1, SRM, STMN2, SUFU, SVIP, SYTL4, TARDBP, TMEM237, TPST2, TRIM5, UBAC1, UBB, UBE2I, ULBP2, YBX2

Column: 41598_2024_67843_MOESM1_ESM.pdf-83-WFDC1
Genes (70): ANK2, APOB, ARRB1, BOC, CAP1, CARD18, CD74, CDH15, CENPW, CGGBP1, CHST9, CSF1R, CSNK2B, CUBN, DIXDC1, DNAJB9, DPEP2, EIF2B1, FAM234B, FGF1, FH, FSTL3, GAL3ST2, GGCT, GGH, GPR101, GPR135, GRAMD2B, GRAP2, ICAM3, IFNA6, IL17B, INSL3, KIR3DL3, LRRC32, LSP1, MMP20, MST1R, MZT2A, NRP2, PAPSS1, PIAS4, PLCG2, PLOD3, PPM1L, PRPS1, PRPS2, RDH13, REG3G, RPS27A, S100A14, SERPINC1, SHC1, SLC5A8, SLC6A9, SMAD2, SOD3, SOS1, SPOP, SRA1, TAC4, TCF4, THAP4, TMEM230, TMEM87B, TNFRSF14, TXLNA, VSNL1, ZFYVE27, ZNF526

Column: 41598_2024_67843_MOESM1_ESM.pdf-84-PDLIM4
Genes (69): AAMDC, ABHD5, ACP2, ANGPTL7, ARFIP2, ARNT, AZGP1, BET1L, BMP3, BTNL9, CASP14, CDC42BPB, CERT1, CFAP45, CKS1B, COQ8B, DLK1, DLL4, DNAJB4, DNPH1, DPYSL5, EIF3G, EIF4EBP1, EIF4EBP2, EPHA8, FUT3, GABBR2, GPCPD1, GRIK2, GSC2, GSK3B, GZMA, GZMB, HAPSTR1, HAVCR2, HS3ST3A1, HYKK, IL36G, IRF1, IVD, KLB, KLK13, KLKB1, LCP1, MEP1A, MLEC, MORF4L1, MRPL55, MTHFD1, NLRP4, NRXN1, NUDT16, NXPH1, OGN, OPCML, PAX3, PSMD9, PTRH2, RNF31, RUNX3, SCFD1, SDCBP2, SFRP2, SHC1, SNX27, TNC, TNFSF14, TTPAL, UBE2D4

Column: 41598_2024_67843_MOESM1_ESM.pdf-85-IMPA1
Genes (66): ABCF3, ACYP1, ALG2, AREG, ATG5, ATP2A3, CD99L2, CDH2, CETN2, CLPSL2, COL6A5, CST5, DHX8, DLD, ELAPOR1, ESAM, FN1, GHDC, GIPC1, GOSR2, HNF4A, HOXD4, HRAS, HSD17B7, IFI16, IL18RAP, ISL1, ITPA, LRIT3, LYPD8, MAFG, MAPK3, METAP2, MMP19, MYSM1, MYZAP, NISCH, NUB1, OXSR1, PARK7, PARP1, PDK2, PHKA1, PRDM4, PSMA1, PYDC1, RAB3C, RAB3D, RND1, RTP4, SATB2, SCP2, SDHB, STUB1, SYT8, TCEAL7, THPO, TPMT, TRIB2, U2AF2, UBE2G2, VEGFA, VSIR, YIPF6, YY2, ZNF134

Column: 41598_2024_67843_MOESM1_ESM.pdf-86-BARD1
Genes (68): ATRN, BASP1, BMERB1, C12orf76, CASK, CDH3, CNPY4, COPS5, CUL1, CYBRD1, DHX58, DNAJB8, ECEL1, EFNA2, EIF4G2, FAM209B, FAM89B, GAL, GSTM5, HSPA1A, IFNA10, IFNE, IL10, IMPACT, INPP4B, INPP5D, IRF1, ITGA5, JUND, LANCL1, LRP11, MAGIX, MAGOH, MSTN, NCOA2, NRN1L, NTN1, NUDT2, OLFM1, OSTF1, PAFAH1B2, PCBP3, PGLYRP1, PMPCA, PROM1, PSMB2, PTEN, PYCR1, RAB1A, RAB1B, RAB4B, RASA1, RBM18, RBM4, SH3BP5, STK3, STOML2, STX1A, TNFRSF25, TNFRSF9, TNNI3, TPGS2, TRIM55, TTC33, UBE2C, VAMP7, WARS2, YJEFN3

Column: 41598_2024_67843_MOESM1_ESM.pdf-87-CES1
Genes (64): ABO, ACHE, AGFG2, AKR1B1, ATIC, BMP15, BRPF1, C11orf68, C17orf78, CALCR, CDH6, CDKN2D, CHI3L2, CNMD, COQ7, COX4I2, CYB5R4, DARS1, DCBLD1, DCUN1D1, EIF3M, EIF4A1, EIF5, ENAH, FLNA, GABARAPL1, GPR101, HDHD2, HNRNPM, HSD17B7, IGFBP2, IL17RB, IL22RA2, JCHAIN, KCNN1, LRP1B, MBNL2, MERTK, NAPG, NDUFV2, NENF, NTAN1, PDE9A, PEX14, PFN4, PGPEP1, PLPBP, PLVAP, POGLUT2, RAD51D, RBBP4, RPS5, SERPINA11, SPI1, SSTR1, TAGLN2, TNFRSF10B, TPM4, TPRKB, TRA2B, UBA2, VSIG8, VWA2, ZFAND2B

Column: 41598_2024_67843_MOESM1_ESM.pdf-88-KCNF1
Genes (69): AKR7A2, APOA5, ARHGEF7, ATP6V1C2, BMPR2, C1QTNF4, CACYBP, CASQ2, CBR3, CHMP2A, CHST5, CLEC4D, COXFA4L3, CRYBB1, CSAG1, CSNK2A1, DSG3, DUSP3, EEF2KMT, FAM107A, FBXL4, FIG4, FSCN1, GALE, GAS7, GIPC1, GPN1, H2BC12, HCN1, HEY1, HS3ST4, IFNA10, IGFBP5, IL18, KPNA5, LIN7B, LRSAM1, MAPKAPK2, MDP1, MPO, MSRB1, MYL6B, NAIF1, NECTIN3, NEDD8, NXT2, OLR1, OSMR, OSTM1, PAK5, PNP, PSMB4, PSME1, RELT, RHOG, SEPTIN5, SERPINB4, SIGLEC6, ST13, SUMO2, TAFA2, TIGAR, TNRC6B, TWF1, UBE2D2, UBE2F, USH1C, VCAM1, ZBTB16

Column: 41598_2024_67843_MOESM1_ESM.pdf-89-POLR2I
Genes (72): ACRV1, ALPG, ARL2BP, C2CD2L, C5, CAPS, CDH11, CFTR, CST2, CST7, CT55, DBI, DEAF1, DEFB103A, DPYS, EHD1, ESAM, EVI2A, FGFR1, FKBP5, FLII, FRG1, G3BP2, GNAS, GTF2A2, GULP1, HOMER1, HORMAD2, IGF2R, IL11RA, IL1R2, INPP5A, INPP5B, KLK11, KLK3, LPO, MAGOHB, MCEE, MICU2, NBL1, NCR1, NDUFAF1, NDUFAF2, OLFML3, PCDHB7, PHEX, PIGR, POP7, PPY, RND3, S100A3, SAMD4B, SAT2, SCGB2A1, SELENBP1, SFRP4, SFTPD, SHANK1, SIRT5, SLC3A2, SPINK6, SSR2, SSU72, STK4, STYX, SULT1C2, SYNGR3, TNC, TRUB1, UBE2V2, UNC13D, ZPBP

Column: 41598_2024_67843_MOESM1_ESM.pdf-90-FKBP14
Genes (68): ADH7, AIF1L, ATG4C, ATP1B4, B3GNT4, CFAP36, CHRDL2, CLU, COX5A, COX7A1, CRKL, CSF3R, CSRP1, CTLA4, CXCL11, CYLD, DAPP1, DNM2, FCGR2A, FKBP4, FUNDC1, GTF2E2, HTN3, IDI2, KCTD7, KHDC1L, KIFBP, KLRK1, LCE3C, LILRB3, LONP1, MSX2, NEFH, NELFE, NETO2, NOTCH1, PCNP, PHF3, PHYHD1, PITPNA, PMM1, PPID, PPP1R8, PQBP1, PRNP, PSMD5, RNASE3, RORC, RPLP2, S100A13, SFTA2, SHH, SLC35G2, SMIM10, SORCS3, SPHK2, TEX30, TIMM50, TNC, TRIO, TSR2, TXNDC11, UBE2M, UCMA, WFDC5, ZG16B, ZNF175, ZNRF3

Column: 41598_2024_67843_MOESM1_ESM.pdf-91-CCM2
Genes (68): BMP5, BMP6, BTK, CAPNS1, CBLN4, CD3E, CIRBP, CLTC, CLUL1, CMC4, COX6C, CPNE6, CSNK1A1L, CTDSP1, DOCK9, EDEM2, EFNB1, EIF4G3, FUBP1, GINS1, GPC4, GPT, GSTK1, H2AC1, H2BC21, HNRNPA1, HPRT1, HYAL1, JAG1, JPH4, LGALSL, LILRB5, NFIA, NPEPL1, NSMCE2, NT5C2, NTNG1, NUDT21, NUDT3, OLA1, PAFAH2, PCDHB1, PDGFC, POGLUT1, PTPRH, PWWP3A, RAB18, RBM46, RCAN3, RUVBL1, S100A12, S100A16, SEMA5B, SEMA6B, SEPSECS, SLC14A2, SLC26A5, SNUPN, SUGT1, TBX3, TFAM, THOP1, TMOD4, UBLCP1, UPP2, USF1, VPS26B, WWP1

Column: 41598_2024_67843_MOESM1_ESM.pdf-92-VHLL
Genes (66): ACE2, ADAM8, ADGRF1, ADSS2, ALKBH3, ARFGAP2, ARHGAP5, B3GNT2, BCAP31, BIN1, BIRC3, CLEC2D, CLTA, COMMD5, DAB2, DAG1, DDIT4, DDR2, DYNLL2, FAM50A, FZD1, GIP, GMFG, IDE, IL2RG, INS, KCTD7, LACTB2, MACO1, MAN1B1, MGA, MUC1, MYZAP, NDRG2, NECAP2, NOSIP, NRXN1, NT5C1A, PABPN1, PHYHIP, PLEKHA3, PMF1, PNP, POLR2F, PON2, PRPF6, PRSS3, PRTFDC1, PURA, RHPN2, RP2, SAMHD1, SENP2, SERPINA6, SERPINB9, SLC3A2, SNAP29, SRY, SYT1, TCEAL4, TEPSIN, TOMM20L, TYK2, UBL7, UFM1, ZNF263

Column: 41598_2024_67843_MOESM1_ESM.pdf-93-ROBO2
Genes (68): ACTMAP, ADAMTS6, ADGRD1, ALCAM, APOD, ARPC3, ARRDC5, ATG4B, B3GLCT, BCL2L14, C11orf87, C1orf210, CCDC149, CCS, CFD, COA3, CTAG1A, DLK1, DNAJB14, DNAJB2, DPYSL3, EIF1, ELK3, FABP12, FBL, FCN1, FDCSP, FGF8, FOSL2, GIP, GOLPH3L, HCLS1, IER3, IGFBP2, LARGE1, MAP3K3, MGAT1, NAPEPLD, OBP2B, PCBD2, PKLR, PLPP4, POMK, PTK2B, PTK7, PTPN6, RAB24, RAB5B, RAD1, RARRES1, RRM2, SCO1, SERPINF1, SLC25A1, SLC27A2, SLITRK1, SNTA1, SNTB1, SYT11, TBCB, TGFBR3, TMEM119, TMEM52B, TNXB, TREML2, ULBP1, VAC14, ZNF334

Column: 41598_2024_67843_MOESM1_ESM.pdf-94-PARK7
Genes (68): ADGRG2, ALOX15B, ANGPTL1, ANXA4, ARF6, ARHGAP25, ATAD2, BCL10, C16orf54, C6orf58, CELA2A, CHP1, CIBAR1, CLDN1, DHRS3, DLX3, DNM1, EED, EGF, EGLN1, EIF2S1, ELL2, EPHA7, EXOSC3, FASN, GAD1, GNS, GPHN, GRB10, GRB7, HDGFL2, HSDL2, IL5, IRF8, KCTD5, KLF4, LRCH4, LRRC4C, LSM3, MYB, NFE2L1, NLGN1, OAZ1, OSCAR, PLCB1, PRC1, PRPF6, PTP4A2, RAB26, RCN3, RNF128, SERPINB1, SHC2, SIRPA, SLCO5A1, SMIM9, SMOC1, SQSTM1, ST8SIA2, STX12, TARBP2, TMEM52, TNFRSF10B, TNFRSF13C, TRPT1, VRK1, ZC3H8, ZNF10

Column: 41598_2024_67843_MOESM1_ESM.pdf-95-GPR68
Genes (72): ACBD6, ADPRH, ANKRD54, AP1AR, AP1G2, AP2A2, APOA4, ARL3, ASF1B, ASRGL1, AZU1, BCL6, C14orf180, C1S, CARHSP1, CARS1, CCT8, CD160, CD37, CDH1, CHRD, CHST2, COMMD9, COQ9, CREB3L2, CYTH2, DIPK1C, DNAJC12, EDA, EDC4, EIF1AD, EIF1B, EIF2AK4, FGF16, GEM, GMNN, H2BC26, HARS1, HIF1A, HNRNPK, HOMER2, HTR7, HTRA1, ISG15, KPNA1, LANCL2, LTF, MAP1LC3B2, MAPK9, MMAB, MRM2, MRPL28, MTCP1, MTHFS, NAPB, NECTIN1, PDAP1, PGR, PIAS3, PLS1, PRPSAP2, PSMG3, PTPN7, RFFL, RNGTT, SGF29, SORCS1, TAGLN3, TEC, TGFB1, TRIAP1, TXNL4B

Column: 41598_2024_67843_MOESM1_ESM.pdf-96-TLNRD1
Genes (70): ASPSCR1, BIRC5, BLOC1S3, BMP1, CALD1, CCDC134, COMMD10, CYTH3, DCC, DDR1, DUSP21, EXD1, F13B, FAM3B, FGD2, GDF15, GNAQ, GPI, GSTP1, HECTD3, HNRNPA0, HSD17B4, IFNA2, IFNA4, IL20, IL21, IL36R, JDP2, KIF23, KLHL2, KLK15, LTF, MAP2K2, MAP3K3, MBL2, MEIG1, MICB, MRC2, NPPB, NTAQ1, PACSIN2, PDE11A, PDE3A, PDZD11, PLG, PPM1F, PRDX1, PRDX6, PRPF19, PSMB7, PTN, RIC8A, RILPL1, SDCBP2, SH2D1A, SH3BP2, SRPK1, TCEA3, TCF24, THEM4, TIA1, TMED10, TNNI3, TRH, TXNL1, USP12, UTP6, VCP, ZCCHC17, ZCCHC18

Column: 41598_2024_67843_MOESM1_ESM.pdf-97-CLEC2B
Genes (68): ACSS2, ADAM15, ADAM32, APOC1, ARAF, C22orf23, CAB39L, CAPSL, CDC42BPA, CDH17, CNN1, CYTL1, DCUN1D2, ECE1, FAM171B, FAM234B, FCGR3B, GDA, GPX5, GRIPAP1, HDHD3, HENMT1, HERPUD2, HP, IFT38, IL17C, IL21R, ITGAM, ITGB2, KIRREL2, KYAT1, LIMA1, LYG1, MCL1, METAP1D, MINAR1, MTPAP, MXRA7, MYDGF, NQO1, NUDC, NUP210L, ORC6, PCDH10, PKN2, RAB33A, RAC2, RHEX, RNF13, RRAS, S100A6, SATB1, SCGN, SELENOF, SFRP1, SIAE, SPACA3, STMN3, TGFBR1, TRAPPC5, TRIM40, UBE2A, UBE3A, UGT1A6, UNC5A, VCAM1, VTN, YWHAG

Column: 41598_2024_67843_MOESM1_ESM.pdf-99-OLR1
Genes (66): ACP7, AHCYL1, AMPH, ANGPTL1, ARB2A, ARID1A, BAG3, C2orf68, CBX1, CD300E, CES3, CFD, CHID1, CLC, CRLF1, CSMD1, CSNK1G2, CTNNA2, DNAJC18, DNAJC4, EDDM3A, ELAC1, EPHA4, ERH, GDF7, GZMA, HPCAL1, IGDCC4, KDM4C, LECT2, LRRC25, MAP4K5, MAPK8, MAT2A, MIMS1, MOB3B, MRPL12, MTMR6, MYO6, NAA10, NEFL, NPW, NUCB2, OPHN1, PCDHGA1, PDHX, PHETA2, POLR3K, PPIH, PRDM1, PTPMT1, RAB39B, RIGI, RNASEH1, RPS27A, RPS6KA3, SEC14L4, SEPTIN6, SMCO2, STOM, SUMO3, TFCP2L1, TNFRSF1B, UBC, YME1L1, ZNF382

Column: 41598_2024_67843_MOESM1_ESM.pdf-100-GJA8
Genes (63): ACYP2, AFG2A, AHSP, ALDH3B1, ANKRD46, ART5, ASPH, BCAR3, BIRC2, CARD19, CD200, CD3E, CHMP1A, COL11A2, COMMD8, CSF1, CTNNA3, CTSE, DTNA, DYNLT3, FGFRL1, FHIT, FMOD, GM2A, GSTZ1, HEXA, ICAM2, IFI16, JUP, LAYN, MAD1L1, MFAP3, MMGT1, MUC16, MYL3, NAGLU, NAP1L1, NAP1L4, NCK2, NPL, NXT1, PBRM1, PDK1, PPARGC1A, PRRG1, RAB3A, S100A2, SLC3A1, SNRPB2, SNX1, SPATA31D4, SPHK1, SPON2, SSB, TIFA, TLR10, TMX1, TNFRSF4, TPT1, TRIM54, TXNDC9, UBE2E3, UNC93B1

Column: 41598_2024_67843_MOESM1_ESM.pdf-101-PLXNB3
Genes (71): ACBD6, AIFM1, ARHGEF25, ATG3, ATP1B1, B3GALT6, B3GNT8, BCL7A, BMP3, BRSK2, C1GALT1C1, CAPN3, CBL, CDKL2, COL18A1, CPTP, CTH, CXCL2, CXCL6, DAPK3, DDI1, DPP8, EEA1, FKBP3, FLT3LG, GABARAPL2, GAGE2B, GDF7, GFRAL, GLUD2, GORAB, GREM1, GSTM4, HERC5, HMGB2, KCNAB3, KPNA2, LASP1, LTK, LZTFL1, MAEA, MAGEA6, MAPRE1, MPG, MRPL33, MSR1, NAPA, NTN4, PALS1, PDE1B, PDZD7, PGP, POFUT4, PSENEN, PTPN11, PTX3, RAB23, RABEP1, RBMS1, SCARA3, SHOX, SIL1, SOD3, SYTL2, TAF8, TEC, TMEM221, TMEM225B, TMEM38B, WFDC6, ZC4H2

Column: 41598_2024_67843_MOESM1_ESM.pdf-102-DYNC1LI1
Genes (65): ANP32B, APBB2, APBB3, APMAP, BGLAP, BUB1, C1QL2, CCL24, CCL28, CHST1, COL13A1, COMMD7, CRLF2, CTHRC1, CTRB2, CYB5D2, DDR2, EFHD2, EIF4EBP3, ELMO2, F7, FAIM, FHOD1, GLRX5, GSK3B, HPSE, IL10RA, ITM2C, KLHL13, LDB2, LGMN, LYSMD3, MAMDC2, MAPK1, MATN3, MCL1, MYCT1, NCR3LG1, NGF, NPM1, NSFL1C, NTF3, NUBP2, OLFM3, OLR1, PCSK1N, PLXND1, PRC1, PRSS37, RELT, RGS4, RWDD1, SAMTOR, SMYD2, STARD7, SYT5, TGFBR2, TPD52L1, TRAPPC6A, TSG101, UBA1, UBL3, WNT10A, WWP2, XAGE2

Column: 41598_2024_67843_MOESM1_ESM.pdf-103-VIT
Genes (70): ADCYAP1, ANXA11, ARMC5, ASB8, B4GALT1, B4GALT7, BPI, C1orf56, CALB1, CCL22, CCL8, CDYL2, CLEC2L, CMA1, CSN2, CUL3, DLG3, EMID1, EPHA5, FCN2, FNBP1, GALNT2, GOLM2, GPNMB, IFNAR1, IK, JARID2, KCTD17, KRT18, LRRC75A, MAX, MFAP5, MRE11, MRPL21, MTIF3, MYG1, NDC80, NR5A2, OSBPL1A, OTOR, PAWR, PLAU, POLR2J2, PREP, PSMA7, PSTPIP1, PTPN11, RFK, RSPO3, RUFY1, SCN4B, SELPLG, SFRP1, SHISAL1, SLC14A1, SNF8, SNX4, SPIN3, ST3GAL5, TFF3, TG, TGM4, TIMELESS, TLL1, UBA7, UBE2Q1, ZC3H12A, ZNF264, ZP4, ZPLD1

Column: 41598_2024_67843_MOESM1_ESM.pdf-104-CD1A
Genes (69): ANKRD1, ARC, B3GALT2, CASP8, CD247, CD82, CDC25B, CDK2AP2, CERS5, CERT1, CHST10, CMPK1, COL3A1, COQ5, CPPED1, CPTP, CSNK1G2, CTDSPL, DDX25, DYNLT1, ENPEP, ENTPD2, FABP2, FABP4, FAHD1, FANK1, FCGRT, FKBP1B, H2BC21, HDGFL3, HK2, HSPA5, HYOU1, IHH, ILKAP, KXD1, KYAT3, MBD1, MYL6, NAGS, NANS, NCF4, NLGN3, NMNAT1, NMRK1, NTM, PDCD6IP, PELI1, PFKM, PIK3IP1, PKLR, PROK1, PSMG2, RAB14, S100A5, SH3BGRL2, STAT5A, SYK, TIMM23, TMOD3, TMPRSS11B, TRIL, TSC22D3, UBL4A, UCHL5, UFD1, VAMP2, VPS25, ZNF174

Column: 41598_2024_67843_MOESM1_ESM.pdf-105-FAM118B
Genes (66): ADAMTS4, ATP6V1C1, BIN3, BMPR1A, CCL21, CDKN1B, CES3, CHST3, COL1A1, CTSK, CYRIA, DNAJB14, DNAJC16, DSCC1, DYNLRB1, ELAPOR2, ELMO1, ERAP2, ERBB4, ERLIN1, FCRL6, FOLR3, GLP1R, GNPDA1, IGFBP6, IL15RA, IL22, LBP, LILRA3, LIN7B, LNX1, MASP1, MICU3, MIF, MMEL1, MRRF, MYRF, NARF, NCBP1, NDUFAF8, NRCAM, NUMBL, PNKP, PSMA4, PTGS2, PTPRS, QSOX1, RBM3, REXO2, RTF1, RXFP1, SORT1, SPINK9, STX18, TESC, TNFRSF18, TPT1, TTC9, VAPA, VGLL4, VMAC, VSTM2L, VTI1B, WBP1L, YWHAQ, ZNF18

Column: 41598_2024_67843_MOESM1_ESM.pdf-106-UBE2E1
Genes (67): AMY2A, APOA5, ARL11, ASGR2, CA2, CD200R1L, CD5, CDK15, CFHR5, CSAG2, DEFB112, DGCR2, EIF4H, ENPP2, ENPP3, ERO1A, FCN1, FN1, FREM1, FRRS1L, GAGE2D, GAPDH, GDAP1L1, GLRX3, GMPR2, GNAI3, GP1BB, GPNMB, HEPACAM, IKBKG, IL18R1, ITIH4, JMJD6, KIF16B, LECT2, MDGA1, NAGK, NME2, NPM1, NPPB, NUDT10, PCBP1, PGLS, PLCD1, PTPA, RAB4A, RTKN, SERPINB2, SIGLEC9, SKP2, SMPDL3A, STX4, SUSD1, SVEP1, TANK, TBC1D22B, TBCE, TCN1, TLN2, TNFRSF10A, TNFRSF18, TTC1, TTL, TWSG1, VEGFD, VPS26A, WARS1

Column: 41598_2024_67843_MOESM1_ESM.pdf-107-STATH
Genes (71): ABRAXAS2, ALDOA, AMPD2, ANG, BAG2, BID, BST1, CASP3, CCK, CCL14, CCN6, CD164L2, CD69, CDH13, CHMP2B, CNTF, COG8, COPB2, DNAJC5B, DPYSL4, DSC1, DSG2, EEF1A1, EIF4A2, EPHA10, FAM174A, FHIP2A, FN1, FSD1, GLDN, GNRH1, HAUS1, HCK, KARS1, LACC1, LCK, LXN, MAN1C1, MANBA, MARCO, MECP2, MITD1, MSANTD2, MTUS2, N4BP2L2, NDUFA5, NONO, PDXP, PIP4K2B, PRSS1, PTPN4, QRFP, RCAN2, S100A7A, SENP7, SET, SIRAL2, SPACA5, STK24, SULT1B1, TAX1BP1, TIMP1, TIPRL, TMEM234, UBL5, VCAN, WDR5, WSCD2, ZNF23, ZNF566, ZWINT

Column: 41598_2024_67843_MOESM1_ESM.pdf-108-CKAP4
Genes (67): AASDHPPT, ADGRB1, AKR1C1, APOBEC3G, BZW2, C7, CCN4, CCT5, CD300LF, CD7, CD80, CISD2, CLN5, COL9A3, CPA2, CPM, CRTAC1, DLST, EIF5A2, ELK1, EPHX2, EQTN, ERMAP, FCAMR, GADD45GIP1, GDF10, GMDS, GRAP2, HDAC4, HSPA6, INTS3, KLHL40, LAP3, LDHB, LRRFIP2, MDM4, MSRA, MUL1, MVB12B, NFASC, NRG2, NT5C, NTM, PBK, PCDHA7, PEAR1, PECAM1, PGA4, PGM2, POLH, RABEPK, RGS1, RNASE3, SF3B4, SLC26A7, SPG21, ST3GAL1, TBC1D24, TEAD3, TFF2, TNFSF9, TOMM20, TULP1, UBB, UTS2R, VEGFB, WFDC11

Column: 41598_2024_67843_MOESM1_ESM.pdf-109-NXPH2
Genes (71): ACAA1, ADH4, ADM, AK5, B4GALT3, BLVRA, C18orf32, C1QC, CD2AP, CDH15, CDH8, CHMP1B, CTSC, CXCL11, DHPS, DIAPH1, DNAJA4, DPP6, DSC2, DTD2, EGFR, EHBP1, ELAVL1, ERP29, EVA1C, FAM171A1, FLNA, GOLPH3, HAPLN1, HMOX1, HNRNPAB, HRK, HSPH1, ID1, IL17F, JAML, LIMD2, MAPK10, MAPRE3, MARS1, MIA, MYOM3, NR3C2, NRG4, NUDC, PCP4L1, PRKCA, PROK2, PRR27, RAB5A, RABIF, RASSF5, RPP40, RPRD1A, SDSL, SELENOM, SERPINB3, SH2D3C, SIAH1, SKIL, SMAD4, SMAP1, SPAG7, SPANXA1, STIP1, TAGLN2, TTLL12, UGT1A1, VPS4A, XCL2, YWHAE

Column: 41598_2024_67843_MOESM1_ESM.pdf-110-NSMCE1
Genes (66): ACVR1, ACVR1B, AGFG1, AMY2B, ARL6IP1, AS3MT, BAMBI, BATF3, BIN2, BLK, BUD31, CCDC167, CCL16, CCL18, CD34, CEACAM20, CLIC3, CSF2RB, CXCL5, CYCS, DBNL, DCTPP1, DLL3, DSTN, DTD1, ERC1, FMR1, GMPS, GPC6, GRK5, GUCA1A, HOMER1, IGFBPL1, IGLL1, IL1RAP, IP6K1, IRF4, KIF3A, KLC1, KRTDAP, LAMTOR2, LAMTOR3, LIN7C, MOB1B, MRM1, MRTO4, MSI2, NAB1, NCBP2, NCF1, PCDHAC2, PFDN4, PIK3AP1, PITX2, POLR2C, RCVRN, ROS1, RTN4R, SARS1, SDHAF1, SMAD5, TCEA2, TCEAL5, TFPI2, TNFRSF17, VCPIP1

Column: 41598_2024_67843_MOESM1_ESM.pdf-111-TCAP
Genes (50): ACVRL1, ADAM19, ATP5PO, C1R, CA13, CA3, CABLES2, CACNB3, CAPG, CD209, CD226, CD44, CDHR3, CMTR1, CST6, CTRB1, DAXX, DDX19B, EPOR, FAM171B, FCGR2B, FGF2, GLS, GYG2, IL3, KIAA1143, KIF3C, KLK7, LCN2, LRRC74A, MAGIX, MBLAC2, MEF2D, NCR1, NOTCH2, NQO2, NUP35, PADI1, PDIA6, PIH1D1, POMGNT1, PRRG1, PSPN, PTPN2, RETN, RFX5, SIRPB2, UST, VASN, XG
